Paper: PMC7304214
Gene lists read by software from the paper's tables and supplementary files (Rummagene). Names were converted to human gene symbols, whatever the organism studied; row order is not kept.

Column: 40170_2020_217_MOESM6_ESM.xlsx-Lipid_signaling_13_c_DOWN-Li_et_al_2018_GSE88752_Linking_prostate_cancer_cell_AR_heterogeneity_to_distinct_castration_and_enzalutamide_responses
Caption: Additional file 6: Supplementary Table S4
Genes (20): ACER2, ASAH1, CALM1, FGFR3, FNBP1, GNAI1, GNAQ, KL, MAP2K1, PDGFA, PLA2G4F, PLCB2, PLCB4, PLD6, PTGER4, PTGFR, RAPGEF3, RHOV, RPS6KA3, TBXAS1

Column: 40170_2020_217_MOESM6_ESM.xlsx-Lipid_signaling_13_c_UP-Li_et_al_2018_GSE88752_Linking_prostate_cancer_cell_AR_heterogeneity_to_distinct_castration_and_enzalutamide_responses
Caption: Additional file 6: Supplementary Table S4
Genes (39): ACER1, ADCY7, AKR1C3, ALOX5, ARHGEF15, ARHGEF3, ARHGEF4, ARHGEF6, CASP10, CD247, FCGR2A, GGT1, GNG2, GPLD1, GRAP2, LCK, LIPG, MYL9, NFATC4, PDGFRB, PIK3CG, PIK3R5, PLA1A, PLA2G10, PLA2G3, PLA2G7, PLA2R1, PLBD1, PLCD4, PLCH1, PNPLA3, PPP3R2, PTGES, PTGIS, PTGS1, RND2, SGPP2, SYK, TGM2

Column: 40170_2020_217_MOESM6_ESM.xlsx-Lipid_signaling_13e_DOWN-Li_et_al_2018_GSE88752_Linking_prostate_cancer_cell_AR_heterogeneity_to_distinct_castration_and_enzalutamide_responses
Caption: Additional file 6: Supplementary Table S4
Genes (19): ABHD3, ACER2, FGFR3, FNBP1, GNAQ, LYN, MAP2K1, PLA2G4D, PLA2G4F, PLCB2, PLCB4, PLD6, PRKCH, PTGER4, RAPGEF3, RPS6KA3, SGPP1, SMPD1, SMPD3

Column: 40170_2020_217_MOESM6_ESM.xlsx-Lipid_signaling_13_e_UP-Li_et_al_2018_GSE88752_Linking_prostate_cancer_cell_AR_heterogeneity_to_distinct_castration_and_enzalutamide_responses
Caption: Additional file 6: Supplementary Table S4
Genes (49): ACER1, ADCY5, ADCY7, AKR1C3, ALOX12B, ALOX15B, ALOX5, ARHGEF15, ARHGEF3, ARHGEF4, ARHGEF6, CD247, DIRAS3, FCGR2A, FGFR2, GAB1, GNAI2, GNG2, GPLD1, GRAP2, HDAC4, ITGA3, ITPR2, LCK, LIPG, MRAS, MYL3, MYL9, NAPEPLD, NFATC4, PDGFRB, PIK3CG, PLA1A, PLA2G10, PLA2G7, PLA2R1, PLBD1, PLCD4, PLCH1, PLCL2, PNPLA3, PPP3R2, PTGES, PTGIS, PTGS1, RND2, SGPP2, SYK, TGM2
